Paper: PMC12186503
Source: Rummagene, which extracts columns of genes from supplementary tables. Genes are given as human symbols even where the study used another organism, and not in the table's order.

Column: fphar-16-1547716.nxml-TABLE_1-Marker
Genes (7): BMP2 COL1A2 LDHA LDHB PKM RUNX2 SPP1
